Source: Rummagene, which extracts columns of genes from supplementary tables. Genes are given as human symbols even where the study used another organism, and not in the table's order.

Genes (15): BCR, JMJD1C, KDM2A, KDM2B, KDM3A, KDM3B, KDM4A, KDM4B, KDM4C, KDM4D, KDM5A, KDM5B, KDM5C, KDM6A, KDM6B
Column: biomolecules-11-01911.nxml--Demethylase
Caption: marrow (BM) of mice with benzene-induced acute myelogenous leukemia (AML) compared to control BM (**Table 1**)  Involvement of JmjC domain-containing histone demethylases in myeloid malignanciesKDM2AAMLKDM2BMDSKDM3AKDM3BKDM3CPh+ MPNPh- MPNPh-MPNKDM4A-CKDM4AAPLKDM4BKDM4CKDM4DKDM5ACMLKDM5BKDM5CKDM6AAML/CMLKDM6BMDS/CMML

Paper: PMC8699298
